Paper: PMC9950694
Source: Rummagene, which extracts columns of genes from supplementary tables. Genes are given as human symbols even where the study used another organism, and not in the table's order.

Column: 12931_2023_2364_MOESM2_ESM.xlsx-S4-Unnamed_1; 12931_2023_2364_MOESM2_ESM.xlsx-S5-Unnamed_1; 12931_2023_2364_MOESM2_ESM.xlsx-S6-Unnamed_1
Caption: the reference values of the corresponding biomarkers. Significant differences between groups in Additional file **2**  Additional file 2: Table S1. Statistical comparisons of clinical data. Table S2. Statistical comparisons of patient characteristics. Table S3. NPX values of proteins measured by PEA. Table S4. Statistical comparisons of protein plasma levels between the cohorts and healthy. Table S5. Statistical comparison and fold change of protein levels between COVID-19, all CAP and other Sepsis groups. Table S6. Coefficients of limma model comparing protein levels of COVID-19 and Sepsis cohorts adjusting for confounders. Table S7. Levels of plasma proteins part of the coagulation cascade. Table S8. Statistical comparisons of protein plasma levels in the coagulation cascade between all cohorts
Genes (193): BID, TNFSF14, TOP2B, BTC, CCL13, GLB1, ENAH, TRIM5, ENTPD6, FGF5, CD274, CX3CL1, OSM, NUCB2, HSD11B1, CSF1, PRKAB1, IFNG, SRPK2, PLAU, IL12RB1, NTF3, FOXO1, AXIN1, CCL11, STAMBP, EDAR, IL18R1, VEGFA, NTF4, CXADR, FXYD5, CD5, CASP8, CCL19, LTA4H, CST5, CLEC4G, AMN, PTK7, FKBP1B, CD244, HNMT, CD6, TNFSF12, LRP1, KLRD1, PLIN1, CD8A, CLEC4D, EGFL7, DCBLD2, TNF, IL10, MILR1, NPPC, CAPG, CDSN, TGFB1, PTPRJ, CCL23, EPO, CLEC7A, CALR, PRDX3, RARRES1, IRAK1, NBN, EIF4G1, INPPL1, CXCL10, FGR, ADA, FLT3LG, MAX, CCL28, PTH1R, TNFRSF11B, STX8, S100A12, DFFA, DSG4, PRKRA, PDCD1, NCR1, LAMP3, AGR2, CLEC4A, CNTNAP2, CLEC1A, IL17A, ITGA6, IL18, CCL4, MMP10, CXCL5, SIT1, FOSB, CXCL11, PLXNA4, JUN, CD40, IFNLR1, BACH1, LHB, CXCL6, IL15RA, NFATC3, CNTN2, CCL8, BANK1, KITLG, CRH, MAEA, MAP4K5, ST3GAL1, TIGAR, CCL7, PTN, CXCL9, RASSF2, LIFR, PRDX5, HCLS1, FGF19, IL6, IL10RA, PLXDC1, STC1, TREM1, CD83, LILRB4, CXCL8, TGFA, CXCL1, YES1, PVALB, SERPINA9, AIFM1, TNFSF10, GALNT10, PIK3AP1, LAT2, CCL25, IL12B, CALCA, DPP10, MGMT, ITGB6, PRDX1, HEXIM1, SLAMF1, CCL20, LAG3, BAMBI, DAPP1, SPRY2, BTN3A2, IL17C, IL7, MASP1, FGF21, CKAP4, TRIM21, CA14, AREG, TPSAB1, PDGFC, DNER, LTA, NCF2, ZBTB16, PGF, CLEC4C, CDCP1, EIF4EBP1, FABP9, CCL3, TNFSF11, MMP1, HAVCR1, HGF, ITGA11, CCL2, TNFRSF9, FAM3B, DCTN1, DPP6, FCRL6, LY75, PSIP1, IL10RB, KRT19
